Paper: PMC6907356
Gene lists read by software from the paper's tables and supplementary files (Rummagene). Names were converted to human gene symbols, whatever the organism studied; row order is not kept.

Column: 40478_2019_Article_850.nxml--Primer
Caption: Per treatment condition, **3**  Primer sequences used for qPCRTMEM119P2RY12AIF-1GFAPIL-1βMRCSDHAaPOLR2Fa
Genes (7): AIF1, TMEM119, POLR2F, CD200, GFAP, P2RY12, SDHA
